Paper: PMC10687442
Source: Rummagene, which extracts columns of genes from supplementary tables. Genes are given as human symbols even where the study used another organism, and not in the table's order.

Column: Table_1.docx-0-Gene
Caption: in the databases evaluated, the characteristic phenotype of the disease was taken into consideration. **Supplementary Table 1**  Click here for additional data file
Genes (6): AGPAT2, PPARG, LMNA, BSCL2, PIK3R1, PLIN1
